Paper: PMC8448194
Gene lists read by software from the paper's tables and supplementary files (Rummagene). Names were converted to human gene symbols, whatever the organism studied; row order is not kept.

Column: DataSheet_1.docx-0-Gene
Caption: a multi-factorial pathogenesis. Although previous candidate gene studies have reported some CSU-associated genetic variants (**Supplementary Table 1**)  Click here for additional data file
Genes (10): CRP, C5AR1, IL17RA, PTPN22, IL2, ORAI1, CACNA1C, HRH1, IL1B, FCER1A

Column: DataSheet_1.docx-7-DMG
Caption: a multi-factorial pathogenesis. Although previous candidate gene studies have reported some CSU-associated genetic variants (**Supplementary Table 1**)  Click here for additional data file
Genes (15): MARK3, HUWE1, SPTLC2, RFX3, SESN1, PPP2R5C, ERICH1, TCF7L2, APP, LTF, HLA-DRB1, HLA-C, ROCK2, HLA-DQB1, FGFR2

Column: fimmu-12-681714.nxml--DMG
Caption: subgroup, phenotype-specific DMPs were generated in the 439 DMPs in the other six subgroups (**Table 4**)  Number of differentially methylated positions (DMPs) (p < 0.01 and |Δβ| ≥ 0.06) in the six pairs of subgroups of CSU patientsAIDs (ATDs, systemic sclerosis, SLE, Wegener’s granulomatosis, IgA nephropathy), neoplasms (uterine cervix)AIDs (primary Sjogren’s syndrome, RA, Wegener’s granulomatosis), osteoarthritis, vasculitisWDR60BRD2ABHD2CAV2NCOA3
Genes (5): ABHD2, CAV2, BRD2, DYNC2I1, NCOA3
